Paper: PMC6588558
Source: Rummagene, which extracts columns of genes from supplementary tables. Genes are given as human symbols even where the study used another organism, and not in the table's order.

Column: 41467_2019_10583_MOESM7_ESM.xlsx-csrR_TX-MS_good-Unnamed_3; 41467_2019_10583_MOESM6_ESM.xlsx-Sheet1-Unnamed_4
Caption: Supplementary Data 5
Genes (13): A2M APOE C1R C4B C5 C6 C7 CFHR5 CLU FGA FGG FN1 PROS1

Column: 41467_2019_10583_MOESM5_ESM.xlsx-APMS_plasma_saliva_unfiltered-Unnamed_3
Caption: bait proteins were selected from previous proteomic screens of S. pyogenes serotype M1 strains SF**3**  Supplementary Data 3
Genes (316): A1BG A2M ACP3 ACTB ACTBL2 ACTN4 ACTR2 ACTR3 ADAMTS4 ADH4 ADH7 ADIPOQ AFM AGT AHCY AHNAK AHSG ALB ALDH3A1 ALDH9A1 ALDOA ALDOC AMBP AMY1A ANGPTL6 ANXA1 ANXA2 APOA1 APOA2 APOA4 APOA5 APOB APOC1 APOC3 APOC4 APOD APOE APOH APOL1 APOM ARG1 ARHGDIA ARHGDIB ARPC3 ARPC4 ATP5F1A AZGP1 AZU1 BGN BNC2 BPIFA2 BPIFB1 BPIFB2 C1QA C1QB C1QC C1R C1S C2 C3 C4A C4B C4BPA C4BPB C5 C6 C6orf58 C7 C8A C8B C8G C9 CA6 CALML3 CALML5 CASP14 CD5L CDC5L CDH1 CDH5 CDKN1C CFB CFH CFHR1 CFHR5 CFI CFP CKMT1A CLEC3B CLU CNDP2 COLEC10 COLEC11 CORO1A CP CPB2 CPN1 CRISP3 CRP CRTAC1 CS CST1 CST3 CST4 CST5 CSTA CSTB CTSC CTSD CTSL DCD DCN DMBT1 DNAJC24 DOCK3 DSC1 DSC2 DSG1 DSG4 DSP ECM1 EEF2 EFEMP1 ELANE EML2 ENO1 F10 F12 F13A1 F13B F2 F5 F9 FABP5 FBLN1 FCGBP FCN2 FCN3 FERMT3 FETUB FGA FGB FGG FGL1 FN1 GABRB3 GANAB GAPDH GC GDI2 GGCT GPI GPLD1 GPX3 GRN GSN GSTP1 H4C1 HBA1 HBB HGFAC HP HPR HPX HRG HRNR HSPA5 HSPA8 HSPB1 IGF2 IGFALS IGFBP3 IGFBP5 IGLL5 IL1RAP IL1RN ITIH1 ITIH2 ITIH3 ITIH4 ITLN1 JCHAIN JUP KDM3A KLK6 KLKB1 KNG1 KPRP KRT1 KRT10 KRT13 KRT14 KRT16 KRT17 KRT2 KRT31 KRT33B KRT34 KRT35 KRT4 KRT5 KRT6A KRT6B KRT73 KRT77 KRT78 KRT80 KRT82 KRT83 KRT85 KRT9 KRTAP11-1 LDHA LDHB LECT2 LGALS3BP LGALS7 LMNA LPA LPO LRG1 LRP1 LRRC15 LTA4H LTF LYZ MAN1A1 MASP1 MASP2 MFAP5 MIB1 MMRN1 MPO MUC5B MUC7 NME3 NPEPPS OAF ORM1 ORM2 PCOLCE2 PEBP1 PF4 PFN1 PGAM1 PGD PGK1 PGLYRP2 PGM1 PI3 PIGR PIP PKM PKP1 PLG PLXDC2 POF1B PON1 PPIA PPL PRDX1 PRG4 PROS1 PRSS3 PRTN3 PYGL PZP QSOX1 RBP4 RNF4 RUNDC3A S100A6 S100A8 S100A9 SAA4 SELENOP SEMA7A SERPINA1 SERPINA3 SERPINA4 SERPINA7 SERPINB1 SERPINC1 SERPIND1 SERPINF1 SERPINF2 SERPING1 SFN SH3BGRL3 SLIT1 SLPI SMR3B SPP2 SPRR3 SRGN STAB2 TALDO1 TF TGFBI TGM3 THBS1 TIMP1 TKT TNFSF13 TPI1 TPP1 TREX2 TTN TTR UBA1 VCP VTN VWF WDR1 YWHAZ ZG16B
